Paper: PMC12002260
Gene lists read by software from the paper's tables and supplementary files (Rummagene). Names were converted to human gene symbols, whatever the organism studied; row order is not kept.

Column: pnas.2418783122.sapp.pdf-5-Target
Genes (11): CD3E CD4 CD40 CD44 CD80 IFNG IL12A IL12B IL2 IL2RA IL6
